Gene lists read by software from the paper's tables and supplementary files (Rummagene). Names were converted to human gene symbols, whatever the organism studied; row order is not kept.

Genes (168): SULT2B1, TMPRSS3, ALDH3B2, TRAFD1, RAB17, RGS16, LIPH, COL4A4, EPGN, SOWAHB, HRK, S100A5, GDPD3, APOL3, IRF7, ZNF385C, NINJ1, CADM4, RLBP1, KCNJ2, TRIB2, DKK1, GCNT3, TNXB, EPHB3, GJA5, AGMO, TMEM125, S100P, GABRP, HLA-DPA1, PLLP, ALDH5A1, IL15RA, C1orf210, ACSM3, PLCXD3, DAPK2, CCL2, SCARA5, CASP14, KLK9, SLCO4A1, BEST2, TBX6, CADPS2, NLRC5, FZD10, IKZF2, PRRT4, HPCAL4, GRAMD1B, TMPRSS4, NMU, ESPN, MAB21L4, DENND1C, NOXA1, CLK4, MYH14, MSI2, HPDL, KCNK5, CD86, IFIT2, SLC2A5, CA9, GPRC5C, RHOV, ATP6V1B1, ANPEP, LYNX1, DLX4, GPC4, HTR3A, EPHX2, P2RX5, SEMA6B, UNC5B, CPA6, PLXDC2, CDKN1C, ETV1, ERAP2, SPINT1, TRDN, PDE4B, PODXL2, SERPINB13, MAP2K6, VGLL1, HBE1, SCEL, AKR1B15, SECTM1, RASAL1, ANGPTL4, CHCHD10, SMPDL3B, MOCS1, SCNN1A, RSAD2, SEMA4G, RAB6B, AKR1C3, TREM1, TRIM16, PLEKHA6, PGAP4, CPVL, SLITRK6, PADI2, PALMD, ABTB3, IRX4, TRABD2B, CLCA2, MAPK4, KRT13, CEACAM6, BIRC3, NEBL, ARHGEF6, ISYNA1, SCNN1G, ID2, MAFB, NOTCH3, ARRB1, ANKLE1, CXXC5, SLC28A3, CASP1, TMPRSS13, BCL6, RINL, SLC6A2, H2BC5, DMKN, RBBP8NL, SLC22A3, OSBP2, PLA2G2A, PLD5, MCF2, LPCAT4, FBN2, GIMAP6, GPR37, GDF15, RUNDC3A, RIPOR2, KRT9, AKR1C2, STAT4, CXADR, RAP1GAP, IFITM2, ST6GALNAC1, VTCN1, CD99, ALPP, AKR1C1, WHRN, FGD3, TJP3, SLC16A14, CLEC7A
Column: 41598_2017_19010_MOESM6_ESM.xlsx-Coding-Unnamed_20
Caption: the DEGs for both p-values and q-values into protein coding genes (PCG) (Supplementary Tables **4A**)  Supplementary table 4A

Genes (123): AADACL3, RNF128, LHX1, NICOL1, ATP6V0C, BARX2, ERICH2, PWWP3B, LCP1, FAT3, ARHGAP28, FAM133A, PPARA, CSMD1, RASGRF1, ATL3, APLN, CREB5, SPC25, GLI2, FANCB, ZNF880, TNIP3, TBC1D1, ZNF71, CACNA2D1, GPC1, PCOLCE2, AMTN, VWC2, IL1A, RAB36, CTNNAL1, SORT1, MFAP5, ATAD2, UBE2S, GPR85, RFLNB, NLRP3, SNCA, SERPINB2, ZWINT, BMP2K, LANCL3, PSMD2, NTAN1, CLMP, DKK3, IQGAP3, ESYT1, RADX, KCNH4, CSRNP1, CADM1, CCDC171, RGS12, CDKL5, PALLD, SULF1, AMIGO2, AMOT, KCTD12, DLL1, SH3BP4, ADAMTS1, WFS1, HIPK2, PARD3B, TRIM58, ARSB, PGBD5, DOK7, SACS, TMEM14A, DIPK1A, CAV1, ASPM, ST6GALNAC5, NOL9, NGF, FRYL, TMPPE, BASP1, TSHZ3, SESN3, FGFRL1, FOXD1, APCDD1L, HYI, CKAP2L, TYMS, MSRA, GLB1L3, RBMX, CCNE2, HS3ST3B1, CCDC88A, SIGLEC1, NSD2, PLCH2, FEZ1, THBS2, LONRF1, RNF4, COTL1, BCAM, ENPP1, CAMK4, PAQR8, CHRM3, FRMD5, IL17RD, HEPHL1, PTPN14, C12orf75, RBL1, NRG1, RELL1, PLCB1, NRM, MAP7D1, ARHGAP22
Column: 41598_2017_19010_MOESM6_ESM.xlsx-Coding-Unnamed_22
Caption: the DEGs for both p-values and q-values into protein coding genes (PCG) (Supplementary Tables **4A**)  Supplementary table 4A

Genes (2070): DENND2A, CC2D1B, YPEL2, TMEM185A, KAZN, HOXA3, C3orf62, KRT34, KCND1, MDK, CYP2J2, PMEPA1, PLEKHO1, CLIC2, MAGI2, SVEP1, ADA, WNT7B, MYD88, CILP2, PBX1, POU3F2, ITGBL1, PTPRE, CLEC12B, ORMDL2, ATP2B4, FOXO6, SRRM3, WNK4, POU4F1, LUM, TLR4, SULT4A1, C2orf72, FOXO4, TCF7L2, COL9A3, NXPH3, ASTN1, WNT16, USP51, MX1, PMAIP1, SNTA1, TTC39B, PECR, PCSK1N, KCNS3, MAL, GYS1, DRC10, KIT, CKM, ATP6V0E2, MSRB2, FOXC2, PLEKHO2, IL24, ZNF365, CCDC82, TCF7, HECW2, PLAAT1, HHAT, TMEM200A, CRISPLD2, ARHGAP27, TRABD2A, TLDC2, SOCS1, GGT7, TGFB2, SORBS1, PKHD1, WIPF1, FMNL3, HHIP, CYB5B, GLMP, PABIR2, ZNF230, ZNF680, ZNF592, DISC1, CD8A, RBMXL1, ATP8A1, TRPM2, TAPBPL, ZNF428, LARGE1, SNCG, MT1M, NGEF, NSUN3, ARHGDIB, DCHS1, ZNF845, SPOCD1, TRIM22, NCKAP5L, SPATA13, TNNI2, CNGB1, COX6B2, TLN2, SLC4A11, NUCB2, RAC2, TSPAN33, CORO1A, DMPK, B3GALT4, GPRIN2, GLIS2, NOS1AP, HOXA1, SSPN, AOX1, MYO3B, BCOR, CCN5, PTPRR, ZNF326, MBOAT7, KDELR1, SPOCK1, TXNRD1, PLEKHF1, ICA1L, ARID5B, GNB5, TCAF2, ZNF267, CPEB4, SLC2A6, GBP4, ELFN2, CHST2, PLCB4, UNC13D, C3AR1, STRADB, TIMP3, GPRC5B, MMD, DAB2, GGT1, MERTK, ZBED5, GCLM, BLVRB, KIF12, BNIP3L, IGFL1, ITGA1, PHYHIP, ZNF226, NYAP2, SCCPDH, NEDD4, LRRN4, LTBP3, ADGRG1, DGKI, SEMA3C, TBKBP1, PTGES3L, KIF3C, CSPG4, BDNF, KCNS1, NHLRC3, TMEM44, ACE2, KCNC4, ACP5, NLRP1, RNF182, PAPPA, SYN3, PPARG, DCN, TMEM50A, PINK1, P4HTM, RARG, ATP8B2, PTAFR, CCDC136, CCDC149, TMEM220, SHC3, GYG2, CPE, C16orf54, PKN1, CD68, TRIM5, CERKL, SLC30A4, KLF14, RIPPLY2, TWIST1, FKRP, NTN4, SLC35A1, DNAJA1, ZNF518B, PGK1, DENND6B, CDH8, IRAK2, CHRNA10, PLAAT3, OSBPL9, BEST4, PCDH9, MCTS1, UNC93B1, STX11, NOL4L, CFLAR, SCPEP1, ZNF865, PLAT, PBXIP1, TMEM35B, MYZAP, ABCC3, ACTMAP, EEIG2, ZFHX4, ADAP2, ADRA2C, ABCD1, ZNF17, TNFAIP3, FAM114A1, CDKL2, SNX8, HOXD10, SLC1A1, FNDC4, NUCB1, TEC, GSN, NEO1, PLXNA3, NPR2, PLPPR3, SELENOM, SPTBN5, BCO2, ECHDC2, KIF17, SRMS, EPHB6, TMEM245, DYSF, ABI2, BMP1, EID2B, SEMA3D, LAPTM4A, SPATA6, CFAP54, NRIP1, NACAD, CCDC186, ANKRD34B, AGO4, TMEM169, WDR45, GPR150, ENTPD8, STEAP1B, RBPMS, BEX3, TGFB1I1, LAMP3, TNIP1, TMEM41B, MGAT4A, HOXD13, ENO2, GABRG1, PANX2, ZNF12, ZNF223, COL5A1, C19orf12, ARHGAP45, SLC12A8, TNFRSF11A, MAGED1, PCDHB5, PRR5L, L1CAM, EIF4E3, PID1, TIMP4, C1QTNF1, ALDH2, ASS1, BNIP3, RAPGEF2, NRP2, JAK2, CLDN23, WASF3, ERCC2, GABRA2, PLEKHA7, NPL, INHBC, NNT, STK32B, PDIA2, HOXD11, LRRC32, POF1B, ZC3H12A, SYNGR3, DDX53, ZNF469, NXNL2, RASSF4, JRKL, GRIN3B, TSPYL2, ANO1, SPON2, TP53INP2, ACADS, WDR44, OS9, PDIA4, PHTF1, CUL4B, FCHO1, GNE, COL6A3, HFE, PPP1R3B, EDA, IFI6, TSPAN2, SPACA9, MYRF, OLFML3, SLC44A1, LONRF3, ZNF264, PRMT2IP, SH3BGRL, EHHADH, DHDH, STX1B, LOX, TMC8, ZNF784, HOXB8, CELF2, CSAG1, PXMP4, CES4A, AACS, ZNF704, NUP210, NMNAT2, ATOH8, THNSL2, TAFA3, GABBR2, NLGN2, TCEAL4, SLC30A7, CCN4, PEPD, OLFML2A, PLCH1, PRR15, CHIC1, STYK1, TEAD2, GCNT4, LYSMD2, CREG1, ABTB2, PCDHB4, MARCHF3, ADGRF3, SEMA4B, EBF4, PAK3, EPHX4, KANSL3, CABLES1, BEX4, DUSP8, SCARF2, BAZ2B, ZDHHC6, NPEPPS, OPRL1, FCGRT, ZNF804A, CFAP52, PCDHAC2, SMAD6, MYO5B, ACHE, SEMA7A, LGALS8, HYAL4, ANKRD13C, SPMIP4, CDHR1, IRAK3, LACC1, DCAF4L2, MT1E, ETV6, PRKCD, PARVA, USB1, ANO9, PGGHG, TMEM106A, FOXI1, KPTN, PMEL, CMTM3, ITGA2B, ANKDD1A, BATF3, PHF11, RRAS, ASB4, ARHGEF10L, STING1, RAB8B, FMO5, LRRCC1, CACFD1, NKX3-1, FUNDC1, GALNT6, SCG5, SPIN3, NPFFR2, LTBP1, KLHL4, TLR3, DAAM2, SCN5A, DISP2, DNAJC6, SEMA5A, INPP1, SQSTM1, MOXD1, PCDH17, ZNF160, PIGB, PTGS2, SPTA1, ETNK2, LAMA4, POFUT2, DCLK2, ZNF629, DHX58, GBP1, LAYN, LRP1, SELL, FMOD, SHISA2, EPHA2, SRGAP2, IGFBP6, TAB3, APLP1, GARRE1, GFPT2, BCKDHA, SACK1A, INHBA, ZNF195, PSAP, CAMK1, RAB42, BID, NAT16, SIX5, PLA2G4C, KAT2B, CFAP53, RUSC2, ITGB3, SFXN5, ZNF114, CYBRD1, TMEM25, JAZF1, ZNF630, ZNF488, APH1B, HDAC9, COXFA4L3, XYLT1, BATF2, IL18R1, MAPK3, G6PD, IFI35, SLC25A20, GRB10, WFDC2, GEM, SYNPO, SPPL2A, ZNF546, JAM2, CADM3, PTX3, LPXN, ADGRB2, ABCB1, PDIA6, CXCL12, SEMA4C, FLNB, ZBTB45, ACSL5, LMAN2L, RECK, MXRA5, WHAMM, BEX2, NAT1, ZNF557, ITGB2, IFITM3, NCOA1, CDK17, NGFR, CD81, QSOX1, CNNM2, TNFRSF11B, OTULINL, SALL4, BRSK1, SLC2A3, TMSB4X, SH3KBP1, GCC2, CTTN, DMWD, CPZ, EVI2A, HOXB6, HNF4G, OSMR, CAPN12, LHX5, TOX2, NFKBID, MEDAG, ZNF284, HOXA5, PDE3B, MAP1B, TRIM34, ECH1, ITCH, SH3PXD2B, FSTL1, JCAD, BSCL2, ZNF550, OTUD5, SPN, TFDP3, SYT11, PARM1, ANXA6, DNAJC22, NPM2, UPK2, PRKCQ, ATP1B1, EFR3B, TMEM87B, ZNF235, RGS4, PPFIA3, SBF2, CLDN1, PRRX2, CATSPER1, CEL, CCDC9B, LOXL2, PLA2G15, MMP13, SH3RF1, TENM1, MAP6, CSGALNACT1, DGKG, FRMD4A, ALOX5, LDHC, LRRC61, SHISA5, ZNF484, IL17RA, FSD1, TUFT1, RNASEL, CASD1, RPS6KA2, SAMD8, UACA, CHPF2, TMEM219, GJD3, MPP7, ZNF576, PCDHB7, KLRC3, VSIG10, GAB3, TLCD4, SLIT3, F3, FADS1, CHM, ZNF92, EN2, COL1A2, SAMD11, TUBA1A, KDM6A, TIAM2, GBE1, PCDHA12, IFIT5, LCMT2, S1PR3, CCDC69, ETV7, SERPINE2, SIGIRR, SIRPB1, PABIR3, VPS36, PTTG1IP, BICRA, TENT5A, TPST1, SIM1, JADE3, KDELR3, ADAM12, ZNF780A, NR5A2, GAS1, GNG4, SHOX2, SHF, WDR88, ENOX1, VXN, HPCAL1, AP5Z1, NEIL1, PTPRS, SCAMP2, UCHL1, RBP4, SEC16B, STRA6, P3H2, CALCOCO2, PCDHGA4, FHL1, PLEKHA4, FHIP2A, RYR1, FZD9, RNF112, ZNF517, MEGF6, C11orf96, PKD2, ACTN4, PTPRM, ZNF225, PCDHA11, TUSC1, ZNF19, KRT18, SKAP2, AGFG2, SAMD12, CERCAM, AEBP1, SLFN11, WSB1, MAGEA6, GPR137B, DENND5B, P3H3, ERP44, TBXA2R, LPCAT2, ZNF302, ROR1, ENTREP1, MYO7A, ABCA1, MYL9, BEX5, TP53INP1, FAP, TRIM56, NEDD9, CYYR1, HLA-A, MYEF2, FAAH2, PCDHB8, GPC2, ANKRD36C, ZMIZ1, COL6A1, KHDRBS3, ANKRD6, EHD3, ABCG2, NOD2, SELPLG, CEACAM1, BTBD8, NFE2L3, VWA2, DZANK1, SLC35E4, POPDC1, ENPP2, PPFIA4, EPS8L1, IL7, IL15, TM4SF19, ZNF212, OLFML2B, GLT8D2, TMEM71, C20orf96, GUCY2C, BTC, UTP14C, C1QL1, SLC25A35, ZNF155, ARHGAP29, PTBP2, ZNF792, EVC2, HMGN5, ELF4, CPT1B, SPARC, CYP11A1, FGFR1, GPRC5A, RNF144A, TMEM132A, KIAA1549L, TCEA3, RNF24, NFKBIZ, SERPINB1, CD22, CARMIL2, MAOB, CEMIP, STBD1, ABAT, SDC2, GIPC2, ZNF214, FNDC11, FILIP1L, PLAC8, RAG1, FAM131C, DNAH5, C1orf56, DIP2C, HM13, HSPB8, GATA3, ST6GALNAC4, LMTK3, L3MBTL1, TSC22D4, PLPP1, CREBZF, ACBD7, SLC13A3, APOE, CLCF1, TGFBI, THOC2, COL5A3, PIM2, CCN1, ANKRD44, GATM, SRPX, ZNF827, RHOF, MPDZ, PLEKHS1, AKT3, NCSTN, HACD1, INPP5J, MEIS3, AAMDC, NRIP3, TMEM171, CCPG1, GLIPR1, NOTUM, ACOT11, PFKFB4, CCNE1, TRIM38, RENBP, MAGEH1, HAPLN3, ARMCX4, COL15A1, PRTG, ZNF45, FOXRED2, GPRASP2, MAPK8IP2, TAPBP, AMIGO1, LRG1, CMTM8, PROC, FMN1, VEPH1, ADPRH, TINAGL1, KSR1, SIPA1L2, PARP14, LMNTD2, PEAR1, EPB41L1, TMEM164, FAM174B, TRPC4, PCDHB16, TMEM92, TFRC, FBLN7, HHEX, MRAS, VILL, DUOXA2, SV2A, TUB, VPS39, OGT, CREB3L1, USP25, LAMA1, LRRN1, AQP11, ZEB1, TSPAN31, EPHA4, KLK6, ALG10, ST6GAL1, IFITM1, LIF, ATP6AP2, MAPK11, TDRD7, PDK3, SMOX, MAG, FOXD3, ZDHHC13, AGPAT4, FBLIM1, DYRK1B, SKIDA1, ENG, SSR4, SPHK2, SEL1L3, MRGPRF, PDE7B, ATP7B, BMERB1, NBEA, CRACD, TNRC6C, ZNF189, SLC41A2, GLIPR2, INSIG2, ZEB2, FADS2, CLGN, COPZ2, SLC67A1, ARMCX2, PREX1, ESM1, DNM1, GRIN2A, STXBP1, NPTXR, IQUB, MARCKSL1, CLTRN, PSMB10, SLC8A1, ABI3BP, MCAM, RTL8C, LIFR, ZNF324B, HEY1, SMIM10, FOXF1, MPP2, KIAA1755, HPS1, EPS15, TPP1, GFI1, NRP1, PDGFRL, CH25H, NRXN2, STAT5A, RNF213, LCAT, PRICKLE3, ADCY7, TMEM170B, DOCK3, PADI1, TMPRSS2, TLCD5, SHANK3, GLIS1, HECW1, PCGF2, RAB19, MBNL2, ADAMTS3, SCN1A, ACOXL, SHANK2, IL13RA1, EOLA2, NAP1L2, PON3, NCEH1, NDN, ARHGEF25, TMEM67, NEXN, USP18, PPP1R3C, FOXL1, H1-2, RORA, TCIM, CYBA, UBA7, MYLK, GALNS, RETREG1, ARHGAP42, KIRREL3, GBP2, HLA-G, KIFC3, TMEM156, ORAI2, MSMO1, HEXA, EPHB2, COL18A1, FAM171A1, SAMHD1, IFNGR1, BAMBI, ZBTB33, ZSWIM4, PCDHA10, ABCA2, IL11, GPR37L1, ZNF711, SERTAD1, OPTN, MACROH2A2, ACP7, FZD7, MMP24, CCL5, C12orf56, BCORL1, ITM2B, HOXA10, B3GNT8, MN1, PDE4A, PDLIM3, TNIK, NEK3, ACTR3C, LRRC3, DNMBP, ZNF385D, SERPINB9, DNAAF19, RELB, DRP2, ZNF224, MMP7, CHRDL1, RNF122, THY1, CA8, IL36R, LPIN3, ZNF766, PLAAT4, ICAM1, P4HA1, TP53BP1, PLBD2, SH3RF3, TTLL7, LIMS2, DYNLT3, SERPING1, ATP6V0D2, PARP12, B3GNT7, SLC25A45, MITF, SMCO4, GRIN2D, AMDHD1, SLC16A8, CLEC11A, FMNL1, DCAF8L2, PRTFDC1, HOXB3, KRT80, RABAC1, GSTM4, CABP4, CBX7, INSL3, ZBTB10, ZNF239, GCNT1, MATN2, GPR160, HPS3, ARSI, FGF13, KIF21B, TF, NALF2, LENG9, DUSP2, MTMR1, TENT5C, ARL14EPL, PDGFRB, BST2, UPK3B, ZFP3, PCDHB6, EGR2, VANGL2, LHX6, KCTD11, WFDC3, CEP19, CACNG7, TNS2, TXK, SYT17, CD40, PSMB9, TUBB2B, GFAP, PRRG1, PLOD1, NPTX1, GBP3, SLC35G2, PDLIM1, PLAU, TMCC2, AMPD3, ZFPM2, IL1R1, MKX, PKN3, RFLNA, CRACR2A, ASGR1, PPP1R3F, UNKL, TNNC2, RAB4B, GJA3, FMO4, TMEM98, HOXA9, BRINP2, SORL1, ADAMTSL3, IL6, DDO, ZNF547, B3GALNT1, MTHFR, CYLD, PLD3, CDA, CALR, FRAS1, SRPX2, MPP1, ADGRL3, PLCE1, RBM11, DDX60L, BRSK2, CPA4, WDR31, DPP4, TH, MMP2, DMTN, VASN, SAMD9, CYSTM1, CTBS, ECE1, ZNF200, GALNT18, PCDHB11, HOXC6, MINAR1, FOXQ1, PTPN22, TRMT9B, SPAG16, NECTIN2, ZNF319, MPPE1, DLX6, ZNF662, PATL1, SCML2, ZNF747, TMT1B, CA13, KYNU, EDAR, RND2, ULBP2, SKIL, CEP126, NRSN2, CD38, PRSS35, KCNH1, TBC1D17, NAV1, HOXA11, C1QTNF6, ZNF805, H1-0, MAF, PYROXD2, INSYN1, CIART, HERC5, PSENEN, P2RY1, CCDC157, RBP7, KCNQ4, ZBTB18, PTPRJ, ARMCX6, GPC6, JAK3, NDRG4, C10orf67, DTNA, CHD6, HTATIP2, DUSP3, HAS2, DOK4, EVI2B, IFIT3, SLFN12L, CARD6, PAPSS2, HPRT1, EIF5A2, MGMT, C1R, BEND7, GPSM1, PYCARD, PLBD1, LGALS9, AP2A2, ARHGAP44, HELLS, C8orf48, MUC4, MAGED2, IGFBP4, SLC17A5, CASP7, PAQR5, QPCT, KRTAP1-5, TRPM4, MAGEA12, CARD16, ARAF, TMPRSS15, RIPOR3, BACE1, PLAUR, PLEKHM3, WTIP, SLC38A5, RHBDD2, ZDHHC2, DAGLA, BORCS7, MYO15B, MAP10, CDC42EP5, RAB39B, ITGA4, SPEF2, MAMLD1, TRPA1, RRAGD, PAK6, ADAM23, GRIK2, ZNFX1, UPRT, EFEMP1, TWIST2, IL2RG, JHY, ADGRG3, HTR1D, CD72, ATP9A, COL3A1, EGFLAM, RTP4, CPT1A, KCNA7, CALHM2, R3HCC1L, B4GALNT1, IGF2, DLG4, SLAIN1, POU6F2, HMGCS1, APOC1, COL5A2, TRANK1, BMF, SYNPO2, DMXL2, HVCN1, TFR2, RTL8B, SYTL4, ZMYND8, LAMP2, RNF207, CACNG8, YIPF6, SIM2, EPHA3, FAM20C, GLCE, RASD1, ICA1, RCSD1, MZF1, APBA1, STC1, PPM1H, ZNF215, LPAR1, TSPAN6, ZBTB37, SCX, ST3GAL1, P2RX4, FGD1, TRPV4, CNTNAP1, DNASE1L1, ADM, LMCD1, PORCN, TESK2, MDGA1, PYGO1, MAGIX, ZNF649, ZNF507, MLLT11, STAC2, NCAM1, PRAF2, COMMD7, MACROD2, CMKLR1, ZNF808, DUOX2, SDC3, SH3BP5, TREX1, GYPC, HTRA3, MICAL2, SNCAIP, DHRS3, TIAM1, MYPN, APBB1, KLF10, CRABP2, OLR1, TYMP, TMEM178B, ZDHHC14, FAM219A, SEZ6L2, C2CD4A, ATP6V1E1, MEGF8, FLI1, ZSWIM9, MAGEC1, MSX2, FBN1, PLAG1, EXOC6, CCDC97, CARD8, XAGE2, IL1R2, HMOX1, ZNF75D, FTH1, ULK1, ZNF81, CMKLR2, FAM117A, EFHC2, GRIPAP1, TRIM21, PRELP, WNT5A, SLC43A2, UGGT2, PTPRB, BEAN1, TBX2, FYB1, HELB, ETFB, OSCAR, MTARC2, MGARP, APOBEC3B, PTPRQ, PRDM8, ISG20, SLC15A3, PCDHB10, GPR155, PLOD2, OCRL, KLF11, TMC5, TLCD2, AGAP2, STARD8, DENND4C, ERO1B, TNFRSF9, TMOD2, FAM167A, TMEM74B, OBSL1, C10orf90, ZBTB34, ZMIZ2, TANGO2, AHRR, EEIG1, HERC6, RBM47, KLHL23, LY6D, APOL1, ZNF396, KCNJ12, SLC9A7, TIGD4, SLC5A12, VSIG10L, RNF111, STRN4, SYNM, C11orf52, IDUA, WDR72, ZNF467, UBD, ADRA1D, BNC2, LEPROT, MID1IP1, RBM24, ARNT2, EPS8L2, TRAF1, ERP27, TMEM145, CTSS, FBXL7, SLC13A5, SUSD1, EMP3, TRPC1, CEP15, SGPP2, FNDC3B, DTX3, NIPSNAP3A, SOX5, ALDH1A3, CHN1, ANXA8, RPE, STARD9, CIB2, TFPI, NUB1, FXYD5, PRRX1, TLE4, LYPD5, SLAMF7, ARHGAP30, ISG15, MYADM, SMPD1, SMAD3, ILDR1, ZNF529, PLEKHM1, FGF2, VCAN, BMPER, CA2, IL7R, GSTM3, SLC37A1, CTH, SLC44A3, ANKMY2, ZNF182, HAAO, DPYSL3, TSKS, CACNA1B, ACSL4, FHL2, INHBB, CAPN5, PLTP, GABRA3, SGPL1, F8, GPRASP3, CD59, EREG, TRIM2, MANSC1, NAGA, IRGQ, FZD4, TNNT1, PCOLCE, TRO, PDIA3, MIA, RPN2, SLC40A1, HCAR3, SPATA31H1, FAM241B, SP140L, PDCD1LG2, AK5, ZNF217, STS, UTP14A, ONECUT2, KRABD4, MX2, DNAJB4, OTUD1, ROBO3, SYNRG, LCN2, PLCL2, GALNT12, PPP1R26, TLX2, RPA4, RCN1, POLD4, TIMP2, MTM1, APAF1, SLC26A1, GPNMB, CD1D, EPAS1, SYT8, TMEM139, ITM2C, IL2RB, ACP2, TCIRG1, SP100, PRSS23, FN3K, GGT5, PLCG2, IL6ST, PDE2A, FAM3A, ATP6AP1, ZNF185, VPS9D1, VSTM4, ASPHD1, ARL11, NUMBL, ZBTB26, FMO3, NUDT7, FAM221A, RASSF8, NCALD, ZNF641, P2RY6, FAAH, KPNA7, HLA-C, KCNMB4, COX7B2, LPCAT3, GAL3ST4, ARSA, ODAD2, C1orf115, EDIL3, TRIM6, SH2B3, NELL2, ILDR2, RPGR, GAN, ADAM19, ADGRA2, HEY2, TET1, PHYH, PLEKHG2, ZNF175, RP2, AFAP1, TFE3, GNG11, RAB31, PHF12, FICD, PTPRH, TIMP1, PGCKA1, IQSEC2, HEG1, MACF1, RNF130, B3GNT9, HOXA13, BRWD3, ISLR2, FLNC, ADAMTS5, ST3GAL6, IGSF22, CCNL2, TAF1, RNF157, CSF1, BEST1, EGFL7, CABYR, TGM2, KIAA1614, TSPAN15, CRACR2B, P3H1, ZNF280C, SGSH, VPS35L, PIGZ, MAGEA10, THBS3, GBP6, ABHD16B, SLC16A7, ORAI3, HRH1, PAF1, TMEM52B, FYN, APOL6, MSC, GAREM2, CMYA5, RTL3, VPS13C, CFAP206, TLE3, CD274, MMP16, ELF3, BIN1, PTGES, TBL1X, SAMD9L, SNX10, ZNF41, ACE, SATB1, COL9A2, FIBCD1, S1PR1, ZNF181, NT5C2, SLC16A10, NYAP1, NOTCH4, TMCO4, ITGA7, NSUN7, UCP2, TBX3, MEIS2, SELENOS, MSRB3, SGCB, ZNF417, HSD11B1, TNFRSF19, C1S, CTSF, NLK, KITLG, RCN3, PROB1, PCDHB12, GCHFR, BTBD9, LYL1, RFTN1, FTL, MVP, FBXO17, PLXND1, SYNC, SLC7A4, CCDC71L, RFX8, PMP22, TRIM62, BLTP3A, ARHGEF26, PNMA8A, KRT8, PRDM1, PIK3AP1, HDX, REEP2, COL6A2, CCDC106, MELTF, C1GALT1C1, RIBC2, PDGFD, PRXL2C, SPIN4, CLDN3, CR2, FBXO32, ADAMTS12, HOXC11, HOXA4, MCF2L2, HSH2D, CTSO, NES, TNFRSF8, ZNF460, TMEM150C, ARMCX3, OGDHL, CAPS, PGAP6, TBC1D9, SLC66A3, TMEM273, MROH1, SORBS2, COL8A2, ARHGAP31, CASP8, HOXA7, STAT1, CCBE1, TSPOAP1, TMEM119, SPINT2, CD177, ZCCHC24, HELZ2, VPS18, PDZD2, G0S2, CLDN9, DNAAF11, SYDE1, CACNB3, CSRP1, FAM120AOS, NCF2, GOLM2, RPP25, ASPNAT, SLC29A3, RAP2C, DDIT4L, NTRK2, LGR6, VIM, ADAMTS14, TGM5, C3orf18, PAX6, GOLGA7B, KDM3A, MRC2, CPNE2, LAPTM5, LMO2, HNRNPH2, NOX5, TNFRSF14, HOXB9, PARP4, NKX6-1, ADGRF1, ABCA7, SLC52A3, PARP11, KIF7, HLX, SYNGR1, GNAO1, PALM2AKAP2, PRKAA2, PHLPP2, SDC4, TMEM86A, XAF1, KDM5C, SWAP70, EFEMP2, CRY1, MAGEA3, TSC22D2, TRMT2B, SIX2, PODXL, UGCG, MFGE8, FUZ, ADAMTS15, FAM81A, NPBWR1, MUC3A, TMEM8B, EIF2AK2, ITGA11, MAN2B2, WNT3, ADCY6, RIT1, THAP10, PRUNE2, GBA1, CD47, HOXD9, DRAM1, SAMSN1, RAMP2, C5AR2, SERPINE1, PPP1R3G, PML, GREB1, SLFN13, NOG, MARCHF1, SDSL, ZNF841, SIPA1, IDS, PRKCE, ARSD, CXCL8, CNTNAP4, SMIM1, FPR1, MATN3, P2RY2, CYP2S1, EFHD1, ACCS, SHISA4, USP11, EDARADD, GASK1A, PLPP3, KCNH8, TCEAL9, POGLUT3, PLEKHH2, CFAP410, KRT19, DENND5A, POPDC3, MMP17, FANCF, IL4I1, ACACB, ZNF579, BCL3, SECISBP2L, KRT222, IFI44L, LSR, MARCHF4, SMARCA1, SOD2, TNC, TSPAN14, SLA, PARD6B, HIVEP3, RAI14, DYNC1I1, RASD2, VSIR, CATSPERT, WIPI1, MED14, KIAA0513, CXCL11, FCHSD1, LOXL4, LY75-CD302, PCDHGB1, GDPD5, STRIP2, RIMS3, PKNOX2, ZNF207, LCK, GPR173, PLA2R1, GDI1, IGFBP3, IFT27, EEF1A2, SLC27A2, DOCK10, PI4KA, MLKL, NRCAM, ZNF91, ATF7IP, TCF24, FAM199X, PLAC1, SLC16A13, ARL14, MC1R, NRGN, SP140, B2M, MGRN1, ANGPTL2, LIMD2, NXT2, RARB, THEMIS2, GPR156, AMIGO3, UNC13A, SUSD3, SPAG4, PAQR7, CCIN, PCDHB15, PLEKHG4, CBX6, SCUBE3, GCA, HMGCL, BMP8B, ARMCX1, F5, GALM, PURG, SHKBP1, DNAI1, MOSPD1, PLVAP, ASXL3, CYP7B1, CPM, PARP10, PLEKHG4B, SRGN, EPS8, SLC9A8, SPRED3, ACAA2, ZNF275, ADAMTS2, CYB5R2, HSF4, MGST2, CXCL1, AIFM3, FRMD3, DTX1, ADGRE1, ADAMTS7, IRF4, ZFAND4, RRAGB, TP53I11, TNS3, COL1A1, CPT1C, TRAM1, RASA3, VLDLR, ANKRD1, EEPD1, ATP6V0A4, ITGB7, PRKAR2B, DGAT2, NKX3-2, RTN4RL2, RAD21L1, TRIM68, DENND2B, WIPF3, CCDC120, FBLN2, ALPK2, FOXL2, CACNA2D4, CAVIN3, DNMT3A, IKBKE, HLA-B, WWOX, TMEM91, PSEN2, KRABD1, H2BC12, ANXA8L1, H2BC21, YPEL5, SEMA6C, CST7, AKR1B1, PTGFR, RTL6, TCEAL8, SPIN2B, SLC7A2, CCDC8, ZNF470, ZNF350, COL13A1, TRPM8, KANK4, KL
Column: 41598_2017_19010_MOESM6_ESM.xlsx-Coding-Unnamed_24
Caption: the DEGs for both p-values and q-values into protein coding genes (PCG) (Supplementary Tables **4A**)  Supplementary table 4A

Paper: PMC5792437 (part 25 of 66)
